Source: Rummagene, which extracts columns of genes from supplementary tables. Genes are given as human symbols even where the study used another organism, and not in the table's order.

Genes (10): LY86 PTPRC C1QB IL10RA LAPTM5 TYROBP ITGB2 HLA-DRA IRF8 CD53
Column: fendo-13-934022.nxml--Gene
Caption: 5 . Among them, a detailed information of these hub genes is shown in **Table 2**  The top 10 hub genes identified and their informationPTPRCITGB2TYROBPIL10RALY86C1QBCD53IRF8LAPTM5HLA-DRA

Paper: PMC9329782
